Paper: PMC13755888
Source: Rummagene, which extracts columns of genes from supplementary tables. Genes are given as human symbols even where the study used another organism, and not in the table's order.

Column: v1.xml-Table_3-Gene
Genes (12): ATRX, BRAF, CDKN2A, EGFR, H3-3A, H3C2, IDH1, IDH2, MYCN, PDGFRA, TERT, TP53
